Paper: PMC10182694
Source: Rummagene, which extracts columns of genes from supplementary tables. Genes are given as human symbols even where the study used another organism, and not in the table's order.

Column: 13014_2023_2275_MOESM1_ESM.docx-0-Name
Caption: and seeded, including the control flask (0 Gy). In hypoxia, cells were seeded at **1**  Additional file 1. Supplementary Materials and Methods
Genes (18): BRCA1, BRCA2, CAT, DCLRE1C, GLRX, GPX1, GPX4, GSR, HPRT1, LIG4, NFE2L2, PRKDC, RAD50, RAD51, RAD52, WEE1, XRCC5, XRCC6
